Paper: PMC9284832
Gene lists read by software from the paper's tables and supplementary files (Rummagene). Names were converted to human gene symbols, whatever the organism studied; row order is not kept.

Column: 12951_2022_Article_1506.nxml--Gene
Caption: An initial characterization of EV-OAT**1**  Top 50 proteins most expressed in the EVs identified in the EVpedia databaseMSNATP1A1PRDX1MYH9EZRCD81ANXA6FLOT1YWHABLDHBSLC3A2GNB1PFN1TSG101YWHAQGNAI2CLIC1ANXA1ITGB1LDHAFASNCDC42RAP1BCCT2YWHAG
Genes (25): CD63 ANXA2 GAPDH ALDOA ENO1 PKM ACTB ALB EEF2 TPI1 CD9 SDCBP PPIA CLTC EEF1A1 HSP90AA1 CFL1 HSPA8 YWHAE PDCD6IP VCP HSP90AB1 ANXA5 YWHAZ PGK1

Column: 12951_2022_Article_1506.nxml--Gene_1
Genes (25): CCT2 ITGB1 FLOT1 CD81 RAP1B FASN ANXA6 CLIC1 EZR GNAI2 CDC42 PFN1 ATP1A1 TSG101 ANXA1 YWHAG YWHAB GNB1 PRDX1 MYH9 SLC3A2 MSN YWHAQ LDHA LDHB
